Source: Rummagene, which extracts columns of genes from supplementary tables. Genes are given as human symbols even where the study used another organism, and not in the table's order.

Genes (275): HNRNPF, PRPF6, NAA38, RNPS1, KHDRBS1, POLR2F, AAR2, HNRNPH3, DHX16, CTR9, RBM22, LGALS3, POLR2K, FRG1, PDE12, WBP11, SUPT6H, SNRPF, THOC3, CDC5L, SUGP2, RBM10, LUC7L3, HSPA8, RBM42, PRPF38A, QKI, CCNB1, CSTF1, PRMT5, SART1, ISY1, PCBP1, TARDBP, CRNKL1, HNRNPH2, PCF11, CPSF7, SSU72, DDX39B, PPIL3, SLU7, POLR2L, SNRPB2, PNN, PRPF3, DDX1, DHX9, SRSF2, PPP1R8, PRPF8, SF3B6, DCPS, THOC5, SNRNP70, NSRP1, HNRNPK, PRPF19, PRPF31, PCBP2, RNMT, EFTUD2, KHSRP, PPIH, DBR1, SNRPB, ZC3H14, CCNT1, CWC27, PSPC1, PRPF4, SRSF11, DDX47, THOC1, ERCC3, SF3B4, CTNNBL1, PSIP1, NONO, CWC15, SREK1, SRSF5, SNRPE, SF3B2, CELF1, SAFB, MTREX, DDX5, AHCYL1, ZRANB2, YTHDC1, RBM39, SNRPA1, U2AF1, STRAP, PHF5A, HNRNPR, SART3, PTBP1, MNAT1, UPF3B, CCAR2, LSM7, HNRNPD, LSM3, RBM26, SRSF10, PPWD1, SRSF8, SF3B3, POLR2E, CDK7, LSM5, DNAJC8, U2AF2, DDX20, CMTR1, SNRNP27, CPSF3, RBM28, CD2BP2, CDK13, MBNL1, PRPF40A, THOC7, SF3B1, TSEN34, RBMX, ADAR, SRSF6, CCNH, SNRPC, PTBP3, PABPC1, CPSF6, SMNDC1, GEMIN4, DDX39A, LEO1, SRSF3, LSM2, CLNS1A, AQR, TSEN54, RBM25, SRSF7, ARL6IP4, PAF1, GTF2F1, ACIN1, SNRNP200, BCAS2, LSM6, THOC2, SF3A1, MAGOH, THRAP3, POLR2H, OBI1, SRRM1, POLR2G, DDX23, GTF2F2, DDX46, ZPR1, JMJD6, SCAF8, SRSF1, EIF4A3, PPIL1, DHX15, CCAR1, SNU13, SCAF11, CPSF1, ESS2, METTL3, HNRNPU, SF1, ALKBH5, NCBP2, PPIE, SYMPK, LSM4, PNPT1, SON, NELFE, RBM8A, SNRPD3, WDR77, CDK9, SRRM2, CDK11A, RBM4, HTATSF1, ZCCHC8, LUC7L, XRN2, HNRNPUL1, NUDT21, SRSF9, HSPA1A, XAB2, PABPN1, YBX1, DAZAP1, LUC7L2, POLR2C, SAP18, RBM27, NOL3, FIP1L1, PAPOLA, SMC1A, POLR2B, CPSF2, HNRNPM, HNRNPA2B1, CDC40, SUGP1, MTPAP, ERCC2, IWS1, PUF60, AGO2, PLRG1, WDR33, PHAX, ESRP2, SUPT5H, RBM17, HNRNPA3, SFPQ, GTF2H1, LSM1, POLR2I, SNRNP40, FUS, RNF40, HNRNPA1, SNRPA, TUT1, THOC6, TRA2B, HNRNPLL, DHX38, GEMIN5, RAMAC, SF3B5, PDCD11, HNRNPA0, NCBP1, POLR2A, SF3A2, SF3A3, SNW1, HNRNPC, PRPF38B, CDC73, BUD31, HNRNPL, GRSF1, RALY, RNF20, CDK12, RAVER1, HNRNPH1, CSTF2, SNRPD2, SNRPD1, PQBP1, PPP4R2, CNOT1, SYNCRIP, USP39
Column: elife-21184-supp11.xlsx-A_mRNA_Processing_Factors-Unnamed_2
Caption: proteins to the NTRs, the ranks of these proteins are arranged in a table (**Supplementary file 11A**)  mRNA processing factors, ribosomal proteins, and transcription factors.(A) Ranks of mRNA processing factors. All of the 2nd-Z-15% and 3rd-Z-4% cargoes that are annotated with mRNA processing in Gene Ontology (GO) are listed with the ranks in the 2nd- and 3rd-Z-rankings. The color scale is set by percentile rank as indicated. Figure 7 was extracted from this table. (B) The 3rd-Z-rankings of ribosomal proteins. The ranks of the ribosomal proteins in the 3rd-Z-rankings of the 12 NTRs are presented. The color scale is set by percentile rank as indicated. For the 2nd-Z-rankings, see Figure 8. (C) Extracts of the GO term enrichments of the transcription factors found in the 2nd-Z-15% cargoes. Seventeen to 36 proteins in the 2nd-Z-15% cargoes of each NTR are annotated with ‘transcription factor activity, sequence-specific DNA binding' or ’transcription factor activity, protein binding’ in GO. The factors were analyzed for GO term enrichment (term type, biological process, BP) in (D). Typical terms that represent similar terms were extracted from (D). The p-value for the term enrichment and the number (#) of factors annotated with the term are presented. Total No. represents the number of proteins annotated with each term in the database. Cyan, p<0.05. Related terms are bundled in the same color. (D) Full table of the GO term enrichments of the transcription factors found in the 2nd-Z-15% cargoes. The 2nd-Z-15% cargoes that are annotated with ‘transcription factor activity, sequence-specific DNA binding" or ’transcription factor activity, protein binding’ in GO were analyzed for GO term enrichment (term type, BP). The analyzed transcription factors are listed at the bottom. For all of the combinations of GO terms and NTRs, the p-value for the term enrichment and the number (#) of transcription factors annotated with the term are presented. The numbers following ‘# in’ are the total numbers of transcription factors in the 2nd-Z-15% cargoes. Total No. represents the number of proteins annotated with each term in the database. Cyan, p<0.05. (C) was extracted from this table. (E) SRSRSR motif in the 3rd-Z-4% cargoes. The 3rd-Z-4% cargoes that contain an ‘SRSRSR’ hexa-peptide sequence were counted.DOI: http://dx.doi.org/10.7554/eLife.21184.027

Genes (78): RPS13, RPL30, RPSA, RPS7, RPS3A, RPS12, RPL26, RPS18, RPL19, RPS25, RPL27A, RPL31, RPL21, RPL23A, RPL27, RPL14, RPL13A, RPLP0, RPS27A, RPL26L1, RPL35A, RPL9, RPL10A, RPS20, RPL7A, RPLP2, RPLP1, RPL36AL, RPL24, RPL18A, RPS11, RPL18, RPS9, RPL36, RPS10, RPL22, RPL32, RPL7L1, RPS14, RPL13, RPL37, RPS28, RPS8, RPL23, RPS17, RPL28, RPL12, RPS16, RPL34, RPS15A, RPL5, RPS24, RPL15, RPS19, RPL37A, RPL29, RPS4X, RPS27, RPS23, RPS3, RPS26, RPL11, RPS5, RPS21, RPL17, RPL8, RPS29, RPS2, RPL4, RPL6, RPL36A, RPL3, RPL38, RPL7, RPS6, RPL10, RPS15, RPL35
Column: elife-21184-supp11.xlsx-B_3rd-Z_Ribosomal_Proteins-Unnamed_2

Genes (36): SUB1, NFYA, GTF2F1, FUBP1, SNW1, SUPT6H, LDB1, MAX, ZNF146, MAZ, ZNF24, SMARCA4, GATAD2A, DDX17, MED15, ZNF281, TCERG1, HMGA1, MTA1, CCAR1, REXO4, PSIP1, ZNF691, DDX5, SMARCC2, CTCF, FUS, GTF2F2, APEX1, ATF7, SRSF2, GATAD2B, PHB1, SP1, FGF2, SMARCE1
Column: elife-21184-supp11.xlsx-D_2nd-Z-15_Transcription_Fact-Unnamed_4

Genes (27): PRPF6, BCL9L, BUD31, FUS, RAD21, SRSF2, PDLIM1, MAZ, NFYA, PSIP1, ACTL6A, SUPT6H, PHB1, ATF7, KLF5, PHF5A, TFAM, GTF2F1, MED15, GTF2I, TCERG1, DDX17, ATF1, DDX5, UHRF1, PQBP1, TDP2
Column: elife-21184-supp11.xlsx-D_2nd-Z-15_Transcription_Fact-Unnamed_8

Genes (22): MAZ, PHF5A, APEX1, ATF7IP, GTF2F2, BCL9L, HMGB2, FGF2, PQBP1, THRAP3, UBE2L3, MYBBP1A, SRSF2, HMGB1, TFAM, SMARCE1, GATAD1, HDGF, SUB1, RAD21, GTF2F1, SNW1
Column: elife-21184-supp11.xlsx-D_2nd-Z-15_Transcription_Fact-Unnamed_12

Genes (20): SND1, MYBBP1A, NFYA, YBX3, AIP, ACTN1, ATF1, MED14, CNBP, GATAD2B, ELP2, NACA, PDLIM1, ACTN4, YBX1, EDF1, RAN, PIR, ZNF146, PA2G4
Column: elife-21184-supp11.xlsx-D_2nd-Z-15_Transcription_Fact-Unnamed_14

Genes (30): DDX5, SUPT6H, ZNF148, FGF2, BASP1, MYBBP1A, SIN3B, PRPF6, ZNF691, SUB1, IFI16, HMGA1, ZNF207, PSIP1, YY1, ZNF146, MAZ, SRSF2, ZNF24, JUP, THRAP3, FUS, HMGB2, ZNF281, PHF5A, GTF2F1, TARDBP, SND1, HMGB1, HTATIP2
Column: elife-21184-supp11.xlsx-D_2nd-Z-15_Transcription_Fact-Unnamed_16

Genes (20): NFYA, YBX1, ATF1, DDX5, SUB1, SIN3B, CCAR1, ZNF691, SRSF2, ZNF148, ZNF24, SND1, PHF5A, MYBBP1A, BASP1, EDF1, ZNF146, MAZ, THRAP3, YY1
Column: elife-21184-supp11.xlsx-D_2nd-Z-15_Transcription_Fact-Unnamed_18

Genes (25): SUB1, SRSF2, HLTF, FUBP1, MAZ, GATAD1, KMT2A, YY1, TCERG1, SS18, NPM1, TFAM, GTF2F2, JUP, RBM14, BUD31, SMARCE1, DDX17, PHF5A, PSIP1, DDX5, GTF2I, PRPF6, FGF2, NFYA
Column: elife-21184-supp11.xlsx-D_2nd-Z-15_Transcription_Fact-Unnamed_20

Genes (29): EDF1, RBM14, PAWR, PDLIM1, ACTN4, NFYB, HDAC3, SRSF2, REXO4, NFYC, GTF2F1, SNW1, GTF2A2, PML, NFYA, YBX3, ACTN1, NACA, YBX1, SMARCA4, THRAP3, NOC2L, PFDN1, YAP1, PIR, RAN, CNBP, SMARCE1, PRPF6
Column: elife-21184-supp11.xlsx-D_2nd-Z-15_Transcription_Fact-Unnamed_24

Paper: PMC5305215
